Paper: PMC9376625 (part 2 of 2)
Source: Rummagene, which extracts columns of genes from supplementary tables. Genes are given as human symbols even where the study used another organism, and not in the table's order.

Column: Table_3.xlsx-3-gene_symbol
Genes (186): TBC1D17, RTEL1, CLHC1, RBM33, TCF3, PPP2R2D, CNDP2, MCM3AP, NEMP2, HMGN1, ACAD8, SPG11, CELF1, RABGGTB, SLC25A22, ERMARD, HDAC10, NOTCH1, DUS3L, NEO1, SETD4, NME7, ANAPC5, PCGF3, C15orf40, TOR1AIP1, ARL10, C1orf159, CDK10, ZNF839, DYNC2H1, CC2D1B, CIDEB, LRBA, MLST8, ABCD4, DMXL2, PPP4R1, ZFP41, SDF4, GABPA, NDOR1, EPB41, SCAF4, MAPK12, RAD50, LTBP1, TRIT1, MPV17, IFNGR2, FDXACB1, UBE2F, RBCK1, SEC14L2, IL32, CDC26, HECTD1, SLC35H1, MYO9B, GPSM2, PLAGL1, ANKRD13B, POFUT4, RIOX2, MMS22L, MAN2A2, NADK, SNRNP48, PFN2, ZNF286A, PBRM1, ETAA1, ZNF559, KLHDC4, CLINT1, BOLA2, SP3, NFYA, IL4I1, PSPH, PHKA2, CPLANE1, KDM2B, TUT4, NOP14, ARL16, BIRC6, STAT3, FRYL, RALGAPA1, LETMD1, CIC, ANKHD1, CARHSP1, B4GALT3, ACY1, POLQ, RAP2C, CEP290, SCLY, ATM, CAMSAP2, FBF1, FBH1, TMTC3, MAP3K14, PER3, SEC63, CUL7, FASTKD3, ROMO1, ZNF75A, DPY19L3, ZDHHC4, MSTO1, MRM2, ORC3, AARS1, CDCA2, PIH1D1, COX11, FIRRM, GGT7, NAT9, SP4, SLC19A1, CHERP, SCMH1, ICA1, TECPR2, ATP6V1G2, DXO, DZANK1, H6PD, TMX2, LARP4, LYST, ENOSF1, ZNF714, CD27, TMEM268, ZNF227, EPB41L5, HPS3, FAM135A, NIF3L1, MTCL3, HIPK2, DENND4B, ZNF564, ZNF333, BRPF1, SUPT20H, PIGN, SHPRH, MTFP1, MAP4, TINF2, ELP1, CALR3, CHFR, SART3, PTPRG, PDCD6IP, RHPN1, THADA, ABHD14A, MINK1, MZF1, USP24, CRTC2, TMEM62, FAM111A, ZNF780B, MUS81, EXOSC8, CENPT, RRP8, ARAP1, MSH4, MPHOSPH9, ALKBH4, ADCY3, VARS1, BOD1L1, IRF3

Column: Table_3.xlsx-4-gene_symbol
Genes (296): TFPT, RNF170, CUTA, GNA11, TAX1BP1, C5orf22, UPRT, G2E3, PRPF40B, NLE1, HDAC10, GABPB1, MATCAP2, TIMM17B, ZNF79, IFNGR2, BBS9, CPSF7, ACP6, TMA16, WDR62, ZGPAT, PUM1, N4BP2L2, CSNK1E, MTCL3, ULK3, CYBC1, NIT1, CNOT6, SP2, TTF1, CEP170, MTRES1, PHKA2, RBM41, ZC3HAV1L, TTC23, ETV4, VILL, MCOLN2, GOLGA3, DCAF1, TM2D1, MCMBP, CHST12, ADAR, ATOSA, INO80B, KRABD5, KRIT1, CHCHD5, OMA1, INTS14, TXNDC9, TEP1, KANSL1, EOLA1, NUP98, NMRAL1, CEP250, CEP152, ZNF45, RALGDS, ZBTB24, PIGG, RGL2, ATP5PF, DGLUCY, ALKBH4, TBC1D25, ZMYM6, TENT2, AAAS, FBXL19, TRIO, RMDN3, YIPF2, ATP5MF, FAM50A, ARHGAP5, TATDN1, AAK1, BIRC6, GSKIP, ATP1B3, EPB41L2, NSD3, RABGAP1L, CNBP, HERC1, ASCC1, CHUK, DENND1A, HDAC4, FBXO38, RPL7L1, TAPT1, ZFP41, CDRT4, KATNB1, ILK, MTHFS, LSM1, FASTK, CYB561D1, HP1BP3, TRAPPC5, COQ8B, BCS1L, ZNF189, IKBKE, NFE2L1, PPOX, EXOG, GPS2, STAG3, PPIL3, EZH2, OARD1, TAF1, ENOPH1, USP48, HNRNPH1, EPG5, ACAD11, MAP3K14, CXorf65, CES2, SMIM19, ERCC8, MAPK12, MSH5, KLC4, IL2RG, EMC9, TRIM66, SERGEF, DVL1, PLEKHH1, SHLD2, AKTIP, LTA, VPS13A, PRELID3A, TTI2, IARS1, ANKRD12, NDUFAF1, ZZZ3, DENND4B, GMNN, WBP1, THUMPD2, PTCD1, LYPLA1, IL3RA, FBF1, FHOD1, ARFGEF1, TIMM21, NT5M, NPHP3, UBE2J2, FKRP, GLI4, CHRNB1, CIDEB, SETDB1, RAD21, AKT1S1, CUL7, ZNF276, TAF15, NAXD, SMPD4, MFAP3, CSNK1G1, PCYT1A, PSRC1, TRRAP, ZNF609, TBC1D17, CLASRP, CEP128, NT5C, REPIN1, KLHDC3, PSME3IP1, PABPC4, MADD, POLR1G, NEURL4, ZNF749, BLTP1, NBR1, MIGA2, C18orf54, IL4I1, CENPC, SLIRP, HELLS, P3H1, SPATA2, RBIS, PIGO, CASP6, FHIP1B, SLC35B3, HPS4, RAP1B, IFT80, QSOX2, STAMBP, WIPI2, EHMT2, ANKRD16, PHF8, PICK1, SMURF1, PRMT1, LRCH4, PAXIP1, PCNT, MICB, XPC, KIAA0319L, HIPK1, IRF3, DDR1, RANBP3, CNPY2, KIFC1, NAA16, MAPKBP1, FDPS, FAN1, ASTE1, CASP8, CARD19, PTGR2, CAPN1, DDX3X, CREB3L4, ZNF280D, HEATR5B, MRE11, WDR46, MZF1, ALG10, TVP23B, CENATAC, CDK5RAP3, THAP5, DSCC1, CLIP3, RFX5, PARP2, SCAPER, ZNF837, OSGEP, ANKLE1, DSE, ARHGEF2, RSPRY1, COA1, RTTN, SNX25, KBTBD2, ANAPC10, GTPBP3, SCYL3, CSTF1, BLOC1S6, DYNC2I1, CCDC66, GEMIN7, DUS4L, ESPL1, USP8, HEMK1, NONO, AARSD1, SPICE1, TYW3, GAPVD1, ACIN1, POMT1, ZNF184, CEP83, NUDCD3, ASL, PTBP3, NOP2, THUMPD3, TAOK3

Column: Table_3.xlsx-6-gene_symbol
Genes (336): MAPK12, APOO, ARFGAP1, EXOSC9, ZMYM5, INO80C, EML2, RREB1, GTPBP8, LIN54, STAG1, ZNF202, EEF1AKMT1, RALGAPA2, AGPAT4, METTL22, PIGG, TXNDC11, SLC7A6, GOSR1, SQSTM1, ACTR3, NPEPL1, PAPOLA, CD47, RHOBTB2, SDHAF2, SCAPER, ERP29, RAB3GAP1, OBSCN, ANKRD28, CSNK1D, MTAP, CIBAR1, PAQR3, SDCCAG8, PHF3, BRD2, NIPBL, FBH1, NAPG, TFDP2, ST3GAL3, ATF1, ADORA2A, ZNF559, PXK, NCAPG2, ACAD11, KLHL20, NAB1, DENND3, SH3YL1, BRD9, SUCO, TBC1D17, LSM14B, GMPR2, NF1, MVK, STRADA, DPP8, POFUT3, PGM3, PREPL, PTPRS, RAD51D, PMS1, ERI3, CADM1, WIZ, EBPL, EXOC7, MTMR1, CDRT4, ENTPD6, CYP20A1, HDAC10, USP3, COQ8B, SMARCA2, YTHDC2, BACE2, MGAT1, RALGDS, BCLAF3, MARK2, DNMT3A, PFKFB3, LCORL, ERBIN, DCAF17, CAPN15, AMBRA1, TBC1D1, ITGA1, WARS1, OGA, RAD54B, PIGQ, PLEC, MORC4, NEDD1, C6orf89, MAPKAP1, ZNF780B, GNPAT, ODF2, CFLAR, SLC25A51, ERMARD, DENND5A, PIBF1, RXRB, DDB2, TMUB2, MLLT10, USP28, SAXO6, STAT2, GABPB2, ICAM2, MCM8, PPIP5K2, RIPK1, ANKMY1, MIS12, BCAS4, LST1, AFMID, MFF, IP6K2, SGPL1, PDPR, TMEM164, ZFP90, FGGY, LTBP4, PRORP, COA8, INPP5K, CCND3, F11R, RPE, UBE3A, MEMO1, BET1, SPECC1L, PFKM, RPAIN, SOCS4, NPHP3, FOXN2, GIT1, UBAP2, POC1B, BANP, MAPK13, FNTA, SLC29A1, RALB, SLC35D4, SHISA5, PCMTD1, PPP1R12A, DYRK1A, UMPS, CASP10, RPRD1B, ZDHHC8, MPHOSPH9, CSDE1, MRPL2, DHRS4L2, UNK, FAHD2A, TRMT2B, NFE2L2, SENP1, CTSC, TBCEL, SMG7, ATP9B, SYNRG, DECR1, SP140, RAD17, NT5C2, VILL, AKNA, MPZL1, KMT5B, ZC3HC1, ZC3H14, RAB40C, MYOM2, ITGB3BP, HDLBP, CTC1, TDG, KYAT3, METTL6, LRRCC1, SLC12A4, TARS2, RAP2C, TNIP1, NDUFB5, LETMD1, SIRAL2, MYSM1, CRACR2A, AKAP11, VPS53, MBIP, INVS, ANAPC1, APIP, TNFAIP8, AHI1, IFRD2, ST3GAL4, ZXDC, SLC35G1, CEP192, ABHD11, SYS1, EPDR1, TMX3, SEC22C, RANBP3, FBXW7, DCUN1D4, GDPD5, FRYL, CPNE7, ARHGAP21, FDXACB1, SEC31A, AMPD2, METTL8, BRF1, ZNF589, NFS1, IMMP1L, TMEM62, COPS7B, VGLL4, RPTOR, GIGYF2, MTA1, RIPOR1, DCP2, AGPAT1, ARHGEF9, HERPUD2, SAP30BP, NPRL3, PTPN4, BCL2L11, PACSIN2, ADARB1, ERCC6L2, SLC35B1, BID, DNAJB14, DPH7, AFTPH, TMEM107, CCDC15, ZCCHC8, ANKRD36B, DGKA, RPS6KC1, NUBP1, ACBD5, BLOC1S6, EXOC4, ARMC8, RSRC2, PLSCR1, NUMA1, GORAB, NSUN6, RNH1, PLAGL1, SENP7, CASP8, ASNS, KDM4B, SERGEF, N4BP2, DCLRE1C, ENTR1, IRAK4, ZBTB21, PARPBP, UQCRH, APP, LRRC40, DHRS4, PPARD, USP53, RNF138, DENND5B, AASDH, OFD1, AP3S1, USP47, GNAS, ZNF266, USP15, FOXP1, GATD1, TRMT10B, RBPJ, PCNX1, THADA, MPPE1, VASH2, AKAP13, DGKZ, DGLUCY, DLG1, BCAS3, FNTB, ERMP1, PDLIM7, EPS15L1, VKORC1, KRAS, HEMK1, CRELD1, PGAP1, IFNGR2

Column: Table_3.xlsx-8-gene_symbol
Genes (1095): ATE1, CCDC18, STAG2, AGER, GABPA, ABCD4, ZNF800, FAN1, GIPC1, PPP2R3C, EZH2, KMT5C, TMC6, ZNF33B, ITGB1BP1, LUC7L, BBS5, MBD1, TMEM39B, RNASEL, ODF2L, ZNF248, MFF, PRPF38B, SAT2, BAZ2B, SEC61A2, PEA15, BDP1, BTRC, MAST1, DNMT3A, CTNS, GUSB, RAB11FIP5, ARHGEF12, MCTP2, HEXD, LTBP4, ZCCHC10, RFFL, HGSNAT, METTL26, IFT80, DHX58, ANKMY1, CROCC, TIAL1, NAGLU, RGS19, RAP1GAP, CDC25B, CFLAR, FAM13A, FOXRED2, SNX14, PACSIN2, C5orf34, HDAC10, DDX31, TEX30, CMC1, FLNB, EXD2, MYO9B, DIAPH1, LAS1L, NCAPG2, TCF7, SELENOI, IRAK1BP1, HNRNPDL, SFPQ, CCDC88C, PPP1R13B, PCK2, SIK3, DENND4C, RBM41, BMPR2, ASPM, STOML1, CARMIL2, PIK3IP1, CHD3, SLC25A45, RELL2, EHMT2, SLC4A7, SCYL3, SECISBP2L, SUGP2, LEF1, CD6, CD3D, PDPR, MBTD1, HRAS, CAMK2D, SINHCAF, PBX3, HIRIP3, ZNF410, PDXDC1, PRPF3, HIVEP2, TSEN2, SLC50A1, ZNF451, TMEM234, IQCB1, NPHP4, NR1H3, APTX, SEMA4B, NABP1, SCAF4, USP8, USP2, SYNRG, CSTPP1, CAMKK2, ZNF81, MRPL55, PIGG, AURKA, UEVLD, HMGXB4, DHX8, MIS12, NMT2, ERCC2, GCFC2, PGPEP1, COA8, ZNF714, CCDC138, JAK2, C1orf52, C2CD5, CHD2, U2AF1L4, CDCA2, COX20, SLC8B1, ZNF438, ORMDL1, SP140, JOSD2, TMEM175, XYLB, ATP6V1H, PARP11, ZNF326, RNF144A, PCOLCE, DYNC1I2, RC3H1, CRELD1, ZNF562, MYO9A, URB2, TAF1, PALB2, ITGB4, MEI1, FUZ, LUC7L2, CDK5RAP2, SRSF2, SLC22A5, ST3GAL5, CTC1, CCNJ, CCDC78, LARP4, PAPOLG, FBF1, SLC25A26, NFYB, FLOT1, ZNF273, DDIAS, BCL11B, TMEM218, WHR1, BRD8, SFXN4, LUZP1, NUCB2, BTN3A2, PPM1M, APLP2, SGSM3, MARK2, DPP9, KMT5A, RHPN1, TEPSIN, TTC13, CCDC15, CORO7, RNMT, MYO5A, ZNF384, QDPR, OPLAH, TNIP1, RFC5, MRPS18C, ZNF275, MAP3K8, TM6SF1, PUM2, TRMT1, CUL9, SEC31B, PCMTD1, SUCO, CCDC171, ZNF211, CNTNAP1, NDUFS1, AP3M1, TCOF1, CCDC125, ENTR1, EXOC7, ARVCF, GLYR1, DENND6B, GALNT6, SLC9A7, HMMR, ATP9B, QTMAN, PIF1, DSN1, ZNF207, SH3YL1, ENOSF1, CEP135, UPF3A, FIP1L1, BAG6, RXYLT1, PYROXD2, RIN3, MACROD1, WASHC5, DHX34, DHRS11, PYCR1, SHARPIN, MCM9, LAT2, EFNA3, TRAPPC12, CAST, FGFR1, TEP1, HAUS7, RBIS, DLG1, TULP3, FANCA, ANKRD36B, TPM2, WNK1, NKTR, RAB4B, KNTC1, CES3, TRAPPC2, LRRC37A, SLC12A9, TOGARAM1, EEF2KMT, DOP1A, CHTF8, ITGA6, WDFY3, TMC8, CTDP1, GOLM2, ISOC2, IGSF3, CBLB, THUMPD2, IDI1, BCL2L12, CIART, CFAP44, ANKRD12, ALKBH2, PPP4R3B, ZNF436, GZF1, P4HA1, ENOX2, TAS2R14, WDR90, ZNF177, C8orf58, ANAPC10, OBSCN, UQCC6, NDUFAF7, CPSF6, PKD1, ITPRID2, TTC7A, KDM6A, FAM76B, ANKRD9, AXIN1, MRRF, GTF3C5, ACIN1, LRRCC1, LENG8, NCOA1, BIRC6, DPP3, GCLM, CPLANE2, CC2D1B, FAHD2A, BANP, AP1G2, CPSF7, CMTM8, NBEAL2, DONSON, ATAD3B, ZFAND1, ABCA7, RPRD2, SEMA4D, CEP95, RBM23, ZNF852, NCOA2, CCNYL1, WDR19, TRIM39, UBP1, OSBPL7, EML2, TCTN2, ERBIN, KLHL20, CCDC92, HMGN1, DCUN1D2, LRRC34, BCLAF1, RC3H2, ILF3, OGFOD3, MRTFA, TERF1, RMDN1, ZRANB2, TRIM4, GALE, AACS, TTC17, LY96, PACRGL, SF1, HMGXB3, NDUFAF5, ATG16L1, MEGF8, PTPRC, NCOA5, SCAMP3, ENTPD5, POLR2J2, RBL1, PROKR1, SLC29A2, TBC1D25, FOXM1, PLXNA3, JMJD7-PLA2G4B, NME6, UBN2, PDLIM7, NUMB, MDM4, AIG1, NFYA, SLC37A4, RCOR3, RPAP2, CACNA1H, EYA3, TRAF3, SYTL1, USP30, TTLL3, NFIC, RCBTB2, TANC2, TMEM161B, ZNF518A, GGCX, STRN3, TARBP2, PPP1R35, FBLN2, WRAP73, CD44, ZNF37A, LCORL, KLHDC4, FHIP2B, RERE, CDCA3, SRSF6, POLL, ZNF558, NUP58, MAPK14, RFESD, SEC16A, ZNF586, DALRD3, SPOUT1, SEC31A, FYN, JADE2, WDR45, GEMIN6, LPCAT4, CDR2, SPNS1, PITPNM2, CDC42BPG, ZNF611, CYB561D2, SENP7, PRKX, YIPF1, SIRT7, TCERG1, CLK1, CYP20A1, TTLL5, RPP30, DROSHA, SNAPC5, EIF4A2, HDDC2, TNRC6A, ABHD14A, HECTD1, SETD4, NMNAT3, TRADD, NUMA1, TMEM259, ZNF507, RALGAPA2, INTS3, PHC1, ITGB3BP, PIK3CD, SRRM2, ZNF213, HACE1, MAZ, UTRN, PARP6, RASA4B, FDXACB1, UVSSA, LPGAT1, NR2C2AP, MCRIP2, TFAM, AFG1L, KIRREL2, FLT3LG, ZC3H4, U2AF1, FMNL3, PGAP1, MELK, KDM1B, PALM2AKAP2, PLK3, FAAP20, ARPC4, TFIP11, NUP85, SETD2, DMAC2, DLG4, ZMYM4, EZH1, DYRK4, DYNC2H1, TBCE, KIF24, USP21, PEX1, FIS1, GRAMD1C, MKI67, PYM1, ZNF584, PIGB, TTC31, ADARB1, C8orf76, KLHL3, ZNF394, AKAP9, ZNF496, ZDHHC13, CYBC1, RAB9A, MYL5, IFT46, FASTK, PPP6R2, XPO4, TTLL11, SMG6, CEP19, PIGQ, PBX4, ASB1, PRRC2B, MTRES1, NREP, BOD1L1, MAX, TUBD1, R3HDM2, TOP6BL, RCSD1, PRRC2C, HPS1, CELF2, RFX8, TBC1D31, RXRB, UBE2D4, METTL14, AFMID, MTMR2, FLVCR1, SLC41A1, MPHOSPH9, PPIP5K2, TRAPPC13, SUN1, SLC39A6, PRKRIP1, CEP192, STIL, PLSCR3, GANC, PRMT1, SLC35B3, ECT2, NLRX1, CKB, UPK3BL1, SLC71A2, POLE2, MAP3K6, OSBPL9, WASHC2C, ROBO3, MTMR8, TNIK, PPIL3, NHLRC3, JMJD8, FCGRT, DNMT1, ATAD5, THYN1, CLK2, USP32, RAD1, FGFR1OP2, HSPH1, CTSW, EEF1AKMT1, DIS3, PIGN, KIF18A, ASL, RRBP1, PRDM15, PDCD4, FHOD1, PHF14, MTMR1, PPARA, ZHX1, RAD52, PTAR1, TARBP1, MFSD11, ZNF182, COA1, RFXANK, MAP3K3, CEP41, DEDD2, PSTK, ATXN2L, GAK, PDLIM2, DLGAP5, SS18, ANO9, KRIT1, ULK3, CTNNBIP1, JMJD7, DOK1, RSRP1, YTHDF2, ADGRA2, APLF, AKT1, RPL7L1, LTAP1, TTLL7, GUF1, XRN2, DNM2, JAK3, SPEG, MYCBP2, ANKRD7, TPCN2, PDE8A, C20orf96, PPM1K, VTI1A, SVOPL, ZBTB24, TMEM181, FAHD2B, APH1B, GPBP1, SYNCRIP, CARS2, ZDHHC17, NEU3, FHL3, MCAT, IPO11, ALG13, CSPP1, DHDH, ELF1, TPRA1, GOLIM4, GOSR2, EXOC1, DOCK10, NGLY1, VPS41, BCORL1, C3orf18, VEZT, RWDD3, PPP4R1, PHYKPL, SLC35D4, CDC45, TPK1, RAB3GAP2, CNPY3, SEMA6C, BCS1L, TRIM59, GTF3C2, GK5, SLC12A6, PIP5K1C, HSD17B14, DOCK9, DDHD1, SPNS3, IQGAP3, MKS1, LTB, ZSCAN12, RSU1, FNTA, GEMIN8, RBM10, PHLPP2, B3GALNT2, ZNF821, PATZ1, IDUA, FRYL, TARS3, NDUFAF6, POGZ, PSD4, FAM227B, EPN1, PABPC4, ACACA, VPS13A, ARB2A, BMAL2, CCDC24, LY9, VLDLR, SUGT1, TRPM7, IGFLR1, SMARCD1, MADD, RPS6KC1, GOLGA2, KLHL8, MAPK8, PARP12, PCBP4, ARSA, PTPMT1, TTC8, PTS, SDCCAG8, LTBP3, ZNF549, USP37, PHPT1, ANKS6, PHF21A, RBCK1, SLC35E2B, TANGO2, KIF23, NT5C2, ZC3H18, EXOSC3, UBE3D, DENND3, CEP164, TBC1D7, NEMP1, PSME3, KRABD3, SLC33A2, SIRT2, ENO3, PHF8, ZNF641, MIER2, IFT122, SPATA7, CWF19L2, USF3, VPS37C, ATP13A2, NAXD, ZMYM1, ARIH2, CRAMP1, TUT4, ATP7A, ACP1, STARD3NL, NAPB, TTC39C, EME1, IKZF1, KAT5, ABHD3, CERS5, PINX1, BPTF, ZNF713, APPL2, PAN3, SMG7, ATXN7L2, KMT2E, PEX26, CPNE7, FIG4, MON2, CCNL1, ARHGAP17, MORF4L2, OARD1, KIF2C, SNX25, TRPM2, ACAD10, RPUSD1, MYLK2, GOLGA4, MMAB, NSD3, PLEKHG2, TRNAU1AP, ACYP1, FAM193B, BORA, GAN, EPHB6, ZMIZ2, MELTF, ADAM33, ABHD6, RBSN, ANKRD10, BAX, PI4KB, ACTMAP, BTN2A1, L3MBTL1, RNF8, PGGHG, CLK4, DCLRE1C, RUBCN, ZNG1F, UBAP2L, MAPT, ATAT1, VASH2, ZDHHC16, OS9, CELF1, THAP3, ABCG2, DNASE1, RDM1, RNF123, RBM39, AFF3, POLB, C14orf39, KIF27, SLC2A6, SEC24B, PSMD6, FBXO41, CCDC57, ZNF512, PARD3, MAP3K4, TRAPPC9, EIF4H, STX16, PLCB2, TSTD1, ARHGAP10, SLC9A8, KBTBD3, DOK2, EMID1, TSLIG1, TMEM9B, FAM120AOS, HDAC7, MNMIP1, FSD1L, STAT6, NEK1, PAM, BAHCC1, PRDM8, CFAP68, TMX2, DCUN1D4, ZEB1, LRRFIP2, PIKFYVE, YDJC, BRD10, CRYZL1, RDH13, XRRA1, CCDC150, KRABD4, TRIM35, PPHLN1, DYNC2I1, CAPN7, SCRIB, FAM241B, NAB2, CUL7, MAP4K2, PATL1, PRRT4, ZNF107, NADSYN1, SCAI, STRADA, ZNF75A, RBM6, SIGIRR, LRP8, PPP6R3, STARD4, EPB41L5, SRRM1, SLC7A11, AP2M1, PUF60, NVL, CARD8, ALOX12B, PLEKHM2, AKR1E2, UROS, TREX2, NCOR1, ZNF76, RALGAPA1, PLA2G4B, ASB12, SLC9D1, SENP1, CENPE, MDN1, FNIP1, HPS4, MAPK12, ARFIP1, AKAP17A, SUZ12, TRAPPC6A, TATDN2, MPPE1, RASGRP1, LETMD1, HTRA2, USF2, MDC1, POLQ, RHBDD2, NOL8, TMUB2, MGRN1, ACSL1, ZBTB21, CNTRL, DPH7, TOR2A, ENOPH1, PRR5L, OCEL1, MALT1, AKR1A1, IMMP1L, OFD1, OCIAD2, MTHFSD, DBF4B, PCNX2, IFT54, WIZ, TRPT1, AFTPH, TMCO6, ADAMTSL5, APOBEC3G, SIDT1, SETDB1, NFRKB, LRR1, ASXL1, MAPKAPK5, HPS5, GPCPD1, SLC27A3, MINDY3, AGA, CUX1, DNAJB4, ZNF324B, TJAP1, SLC23A2, ARHGEF9, P2RX5, SLTM, SREBF2, ZNF630, ELMOD3, UNC13A, NINL, CCDC66, DUS2, ADAT2, TMEM126B, KIAA0753, ZGRF1, SOS1, SLC39A13, RBAK, SCMH1, PARL, FRMD8, PLEKHM1, PPP4R3A, NPAS1, NSUN3, GPBP1L1, PEX5, STAMBPL1, BDH2, ARID4B, FANCC, PUSL1, PICK1, TUBG2, SAFB2, BABAM2, BTBD3, KIAA1549, SLC66A3, MIB2, UGGT1, MUC1, ZSWIM7, ACOT8, SREBF1, ZZZ3, QTRT2, ZNF485, SMTN, CHID1, ANKRD49, CCNT1, NCK2, AAMDC, POMT1, KTN1, SLC25A36, RNF213, MCRS1, PTPDC1, ZNF185, ZNF195, CMTR2, FAM13B, RNASET2, HYKK, MRPL9, TTC24, NFE2L1, RNF34, UBOX5, FASTKD1, CASK, PRR3, AFAP1L2, FMR1, CEP295, SLC45A3, LAMTOR3, GLMN, CLCN6, SMG1, SLC27A1, CARM1, PPT2, LGALS8, XYLT2, ZNF638, TNS4, FNTB, TBC1D2B, RREB1, ZFAND4, BARD1, SLC25A14, DNM1L, LZTFL1, DCUN1D5, PAX6, IRAG2, HNRNPD, PKD2

Column: Table_3.xlsx-9-gene_symbol
Genes (296): SOCS4, CCDC24, TPCN2, TCF19, UBE3A, SPHK2, AARSD1, CYTH2, MTHFR, STAT3, PHPT1, UBR5, FAM133B, GORASP1, BCL11B, GAB3, BCLAF1, CEP250, ACLY, HEMK1, FBXO38, DUSP12, CPSF4, KIAA1549, NCOR2, RUSC1, IRF3, TMEM161A, NAT9, ALG12, RPS6KA5, DEDD2, ZBTB48, INPP5B, RAVER2, UNC45A, ENOX2, GAK, MPHOSPH9, SNX14, RALGDS, CDC25C, BRCA1, ZWILCH, SEPTIN6, INO80D, GGT1, MYT1, DEPDC5, PRR13, HBS1L, AP1G2, ABCC5, SLC15A4, MSI2, PCBP2, NBEAL2, FIRRM, DNAJC10, TCAIM, ARHGEF39, VAMP4, MSH5, C11orf68, TRAPPC2L, GTF2IRD1, ZNF76, GZF1, MAP4, LRRC14, LRBA, ACAD10, CXorf38, SMG6, CHD3, NUP214, SLC9A8, KCNH2, MIB2, NFKB2, WDR62, TIAL1, PLXNA3, OSGEPL1, TAF4B, ZNF692, ZNF75D, ANAPC5, NOP2, PABIR2, AGA, DMTF1, TTPAL, PPIL2, DDX11, TBC1D10C, SEC31B, UCHL5, SEMA4D, ZNF462, KRABD5, ELP1, FAM111A, CACNA1H, TMC6, HDAC7, GEMIN5, ACTMAP, PIERCE1, MINDY1, ZNF189, BABAM1, RBM45, TMEM134, FDXACB1, STARD9, PDPR, HELB, SYNE2, KYAT1, NCAPH, CUL7, HNRNPK, LONRF1, WSB1, ALKBH6, UQCRB, PALS1, ZRSR2, NKG7, ELAC1, ZNF41, TRMT13, MKNK2, CIT, PPIP5K1, SMC4, PBRM1, TOMM6, CCNL2, ENGASE, BRD1, RBM33, MGAT4B, CARMIL3, LCT, TROAP, TMEM218, SMARCD3, DPY19L3, GBA2, BUB3, SLC4A2, NHERF2, ECI2, MAN2A2, STAT2, CNTRL, SNX5, C8orf58, SFMBT2, DRC4, EFNA3, CIART, TASOR, MGA, BAG6, PDSS1, AP4E1, FDPS, RALGPS1, POLR2H, GLYR1, TRAPPC14, TRERF1, METRN, MARK3, B4GALT3, ELF2, ZNF226, MTRF1, KCTD15, UBE3B, ATXN2L, SNAPC4, ZDHHC16, IFT172, ZFYVE19, CEP89, KRABD3, NOD1, GHDC, PPHLN1, SECISBP2, SLC35A2, PREPL, HSF4, PHC1, ICE2, DDX31, MAP4K3, ATP6V0A2, OFD1, MAP4K5, ATG16L2, PCGF3, TRMT10B, TUBGCP6, HECTD4, PRICKLE4, MEGF8, ABLIM1, HSPBP1, MYORG, PSMF1, SMCO4, FLT3LG, PHF2, ARID1A, OGG1, ZMYM6, DTX3, STK36, AHCYL2, OTUD7B, ABCC10, SCYL3, SLX4IP, APRT, ATG2A, TRPC4AP, ZNF302, EXOC3, TECPR2, SLC66A1, SLC43A3, PPP1R21, SRSF1, SUPT20H, AASDH, SF1, SDAD1, EBP, HACE1, PEX13, PRMT7, ZNF519, CD27, ZDHHC23, BTN3A3, ATP6V1G2, DPH5, PORCN, USP33, TTC17, CUX1, MYO15B, SLC35B1, AFAP1L2, PLA2G6, BRD9, DPH7, HSD17B7, RNMT, HYAL3, LUC7L, ADAM33, TRAPPC13, PYROXD2, ZNF45, APAF1, HCFC1, CRYZL1, TBC1D7, NBPF3, SYNGAP1, MEF2B, TIMCC, GGT7, SLC25A29, MED24, EFNA4, DDX39A, OXNAD1, RTTN, AFF3, RBM6, ZBTB37, ATP2C1, ITPK1, C12orf43, SIK3, TOPBP1, WDR19, PSIP1, NOP14

Column: Table_3.xlsx-10-gene_symbol
Genes (379): MSTO1, SENP1, RFC5, PUS1, TIA1, PPIL3, LYSMD4, METTL21A, RFC4, CELF2, ZNF566, SLC25A37, ENTPD4, CHD2, TBC1D10C, KLC4, DNHD1, ZNF846, SEC23B, MFSD11, C5orf22, TSPAN17, TOE1, BRD9, PAX6, HSH2D, DSTYK, NFYB, MSH5, ALG10, ANKRD28, CSAD, PACRGL, SEMA4D, HELQ, PSEN1, UBR3, AP5S1, DGKE, PARP6, ANAPC16, RNF41, TMEM170A, TYSND1, DRAM2, ZNF774, FAAP100, BANP, CTH, NABP1, FIGNL1, CCDC7, HNRNPH3, MINDY2, LAIR1, ICA1L, ZMAT5, PGS1, HYOU1, MVP, SCAPER, EEF1D, STK40, FADS2, NME6, DAP3, UGGT1, HNRNPC, GRHL1, PCYT1A, CDPF1, ANKRD12, CD4, GART, COQ8B, SCYL3, FAM120AOS, RPL35A, SPAG7, DCTD, STRIP2, THUMPD3, CNBP, YDJC, DDX11, TSEN2, CDK2AP1, IRF3, TENT2, ZNF780A, SLC8B1, NT5M, SLC52A2, ZNF641, RBBP8, TEX9, ZNF689, ANKRD13B, SLC29A2, CCNT2, SLC26A6, TRMT2B, MADD, AAK1, THADA, OSGEP, KAT6B, PRMT2IP, TRIM39, GNA11, NDUFAF6, SPG7, CFAP97, CRELD1, FHOD1, C1orf122, PIGL, WIPI2, MIB2, TMEM94, CTBS, TACC1, ERMARD, PUS10, EEF2K, POLI, TRAPPC2, CEP250, HPS1, NEMP1, MNMIP1, NTMT1, AKAP8L, CCDC159, INTS6L, MICAL1, PIGV, DEAF1, PARK7, BCLAF3, MAST3, ZXDC, HECTD1, RMI1, PAIP1, IRF2BP2, DPP8, WDR90, NADSYN1, BRPF1, DNAAF10, SRSF10, PRMT1, SLC29A1, TMC6, CCDC24, CFAP410, ARHGAP9, PPFIA1, OXLD1, TRPC4AP, FAHD2A, PHC3, TCTN1, DOCK7, STAMBP, ZNF302, TRAF3IP2, TUBG2, TRAFD1, NLRX1, GABPB1, ZNF707, QSOX2, LIG1, METTL25B, CCDC120, CD72, PIDD1, ZNF484, DCAF17, CAMK2G, BAZ2B, TRAPPC2L, AKTIP, TTF1, PBX4, ITGB7, RWDD3, HMCES, GOSR1, CWC25, STK25, MED14, AGER, CCNL1, GOLGA1, IARS1, MBD4, SGO1, FAM114A2, TMEM218, ITPRID2, BCL7A, APTX, MGAT1, MAPK12, TRNT1, NIPA2, GOLGA8A, PPARGC1B, ZNF70, ATP8B3, METTL4, ZNF79, OS9, SPIDR, RSPRY1, WDR62, TMEM164, NSD3, CDKN2AIP, CENPL, LYRM2, DLG1, SCRN2, PPP6R3, CCDC66, CMTM3, SLC9A6, RTEL1, PCM1, DUS4L, NAA60, ZC3H13, KRIT1, ZMYM3, RDH13, BTAF1, BCS1L, ENGASE, SSR4, INSIG2, ZMYND8, P3H1, ALS2, MDC1, CEP57L1, POLE, PDSS1, ADAM33, ZNF16, ALG3, DGKQ, ZSWIM7, FBXL19, PIGA, CCDC51, TTI2, WDR73, RTTN, RAD54L, TMEM161B, MCM8, NFATC3, PIGG, CC2D1B, ODF2, ZNF341, DALRD3, HNRNPU, CPSF7, THNSL1, PCNT, SLC36A4, DLG3, ZNF260, LUC7L3, MEMO1, PWWP2B, ZER1, MAP3K4, HELLS, ANKRD42, TENT5A, FSTL3, MZF1, CLEC16A, COA1, SYNE2, CLIP3, MTHFD1, GMPR2, IKBKE, FASTKD4, AIRIM, ZNF224, ZNF623, SAPCD1, CNOT8, CNOT1, EXOC1, RPS10, CYP2R1, PANK2, MLLT10, STARD10, HP1BP3, MST1, BUD31, KDM5C, UBXN8, ACP1, NFATC1, ZNF280D, SMARCB1, NHEJ1, CHRNA5, PCSK5, CYTH4, SMARCA2, RHOBTB2, TTC39C, FMNL2, GGNBP2, CD27, HOMER3, TCAF1, CAPS, ZHX1, PTPRE, KLHL24, AURKA, NADK2, HSCB, TCF7L2, CCDC136, MMUT, PLEKHG5, PUM2, CNOT3, OSBPL3, BEND4, MRPS12, CHTF18, ZNF326, PAXBP1, STRADA, NUP98, RPP38, NEIL2, C8orf76, SAFB2, EOLA1, ZNF184, PPP3R1, KCTD18, CEP170, DCUN1D4, GAPVD1, DDX17, SLC23A3, PPIE, ZNF598, CUL7, PRPSAP2, GPATCH1, ZFAND1, MRPL55, HDAC10, GTF3C3, STAT6, TRA2A, RNF31, PARD6A, CDK18, IFI6, OGFOD3, PDE4DIP

Column: Table_3.xlsx-11-gene_symbol
Genes (29): ATM, MRPL43, MYSM1, DGKA, FBF1, MAPK14, MTHFSD, NPLOC4, RNF24, MTMR1, CIRBP, PPIL3, TAF1C, TRAF3IP3, CENPN, SINHCAF, DNM2, FYN, MIMS1, COA1, HENMT1, TTC7A, MTMR2, DENND1A, UBE2J2, FYRD1, CRYZL1, SLC39A9, CCNL1

Column: Table_3.xlsx-12-gene_symbol
Genes (473): YTHDC2, UBE3B, MLLT10, PPARD, RAD51D, MTERF4, RPS6KA1, RO60, GNB1L, UBE2E1, DFFB, UBE2V1, CCDC186, CAPN15, LCN10, RAP2C, LYRM2, MAU2, MTHFS, DGKH, ICA1L, TRADD, RBMS1, PRMT7, RCC1, UFD1, MIER1, OGDHL, DCUN1D4, PIBF1, ASNS, SLC25A14, PPIL3, RAD51AP1, DNM1L, RASGRP2, AMN1, NCOA7, MRRF, EEF1D, CASP9, GATD1, PARD3, CD4, RAB40C, ENKD1, ZNF721, MAP2K4, KCTD7, CIRBP, BPTF, EIF4G2, ORC4, CHEK2, RFESD, POLM, RIC8B, EXD2, CRELD1, ADNP, ATP6V1G2, NEK3, STAT2, POLL, IL1RAP, PARPBP, MATR3, RPAIN, C6orf136, SLMAP, OGA, LDAF1, PIGN, KRIT1, VRK3, AKR1E2, CLASP1, SP140L, LCN6, CAMSAP1, CEP350, TRIM26, P2RX4, TRIM73, TOLLIP, MANBAL, CCDC116, CFAP206, TOP1MT, ITGAL, CHD1L, FGFR1, TRA2B, AFMID, MLH1, NTPCR, TMTC3, SMARCD3, BDH1, TCEA2, HACE1, ARMC10, OPRL1, NAXD, TMEM97, BCL2L13, BICDL1, MTMR14, MRPL43, EXOSC9, KIAA0319L, PCMTD1, ZNF195, ASXL1, ELP6, TOM1L2, TCTN1, CCNL1, MTMR10, GAK, ACSL4, DGUOK, PCNX3, SLC12A4, SAMD4B, TLE4, KYAT1, RBM25, BIN1, SEPTIN8, PGPEP1, YTHDF1, INTS6, ANKRD10, ZNF852, NARF, LETMD1, HM13, TANGO2, EXOC7, MTA1, XPO4, AARSD1, ALG11, UNK, PRDM2, MYLK2, MFF, BIRC5, SEC16A, PRUNE1, CD46, SNRK, GORASP1, ATOSA, ATG4D, PACRGL, TTLL3, BRF1, WIPI1, IL17RE, FRG1, CCDC136, TRDMT1, LRRC51, RTN4R, PUF60, TBC1D10A, ANKLE2, PFKFB3, PDPR, TERT, LSM14B, CHD6, CD47, TNNI3K, BSG, EIF4E3, ARHGAP9, RCOR3, KHK, DHX30, FANCA, GRAMD1C, CERS5, LHPP, SFXN5, ACSS1, CEP250, PI4KB, FCGRT, EML2, GZF1, MAPK12, NUMA1, SDR39U1, PRDX5, RBCK1, NBPF3, DGKZ, MISO1, GPATCH8, JMJD7-PLA2G4B, SLC25A43, CSNK1D, LPIN1, PLAC8, FLT3LG, OBSCN, TMED3, SPECC1L, SIRAL2, CROCC, CSDE1, FYRD1, ECHDC2, ZNF786, ZNF559, MORN3, DHRS4L2, GOLGA4, CEP290, LEF1, PRDM15, HMGA1, NOL12, PIK3CG, SAP30BP, PKIA, PDE8A, RPS24, NIPAL3, PIGG, VPS26A, DNAJB6, CPNE1, TRIOBP, ADPGK, LYRM1, CEP164, RBAK, PRORP, ENTREP3, COA8, CCDC66, TAS2R14, ZNF44, RUBCN, ARHGEF12, CUL7, PLSCR1, ALG13, DYRK3, MED12L, TBC1D22A, SMIM7, METTL26, AASDH, CACNB3, GPR137, BCLAF3, MBD1, GNA13, EXOSC8, GALNT6, ZSCAN20, ITGB3BP, BCL2L11, DENND3, KLHL24, DNMT3A, FOXP4, SDCCAG8, MRPL55, PNISR, SGPL1, TDP1, RAD17, ELF2, ZNF799, OGG1, KIAA0753, GPC2, MRPL48, DMTF1, APOBEC3C, VAV3, WIPF1, GLCE, CERS4, NIPA2, TPCN2, KANSL3, SREK1, SEC61A2, MYOM2, PHF3, TRIT1, MGAT1, DOK2, SCMH1, KYAT3, TMPO, UBE3A, TOM1, PEDS1-UBE2V1, SLC35G1, SIK3, HGSNAT, LCOR, MDM2, LRTOMT, GLT8D1, RBPJ, TRAF3IP3, PTPRC, PLA2G4B, WARS1, XRRA1, LTBP4, UPF3A, IFT122, SLC38A12, LIMK2, MEF2A, METTL8, VPS29, BLOC1S5, ACIN1, PAM, SPATS2, ZFTA, ING3, NUCB2, NME1-NME2, CEP63, CREM, TMEM218, QTGAL, ELOC, CNOT4, CFAP119, ZNF346, FASTK, LRR1, MCTP2, ZMYM5, ERMP1, CHD2, MCRS1, HDAC11, MVK, SQSTM1, ODF2, ADAM10, PGAP2, CTSC, INO80E, ZNF326, RWDD3, MTIF2, TMEM126B, D2HGDH, CNPY3, TARBP2, TNFRSF1A, JMJD7, DLG1, ADORA2A, TOP6BL, NFS1, EZH2, UNC13A, HDAC10, ZC3H14, DEMA1, HMBS, ATP2C1, METTL6, FAM193B, FRMD8, MYO15B, NOL9, VGLL4, CRTC1, GINS3, GSDMB, EDEM2, MBNL1, ATP6V1E2, MAPK8, GUCD1, ROBO3, COMTD1, MEF2B, MADD, RASAL1, ADCY7, ABCB8, NFYA, UBE2J2, EXOG, PTER, NF1, PLA2G6, CDC25C, GCH1, TBCD, PTPRA, ANAPC16, ST7, MPPE1, DEDD, POC1B, PEDS1, APOBEC3D, BRCA1, DCAF1, BRCA2, MTHFSD, ZFYVE16, RPGR, HPS5, ARFGEF2, GRHL1, NME2, KDM4B, RGS19, CASK, DPH7, DPH5, IKBIP, GSE1, BRD9, ARPC4, MMP25, WNK1, ZNF708, ANO6, NSRP1, ATG4A, SEMA4F, PAXBP1, TTC13, CASP8AP2, ERCC8, FEZ2, TMEM94, DBF4B, DDX19B, PCSK7, ZCCHC8, BORA, MNMIP1, ANKS3, TRIM46, ODF2L, RABGEF1, ZSWIM7, TBC1D1, ACOX3, ZNF263, PCNT, TNRC6B, MTF2, BRPF3, ZNF75D, CD44, STK26, PORCN, MYO1B, ITPA, PRMT2
